Gene lists read by software from the paper's tables and supplementary files (Rummagene). Names were converted to human gene symbols, whatever the organism studied; row order is not kept.

Genes (5): DTX2 DTX3L DTX3 DTX1 DTX4
Column: cells-12-01680.pdf-1-Unnamed_0

Paper: PMC10340142
